Source: Rummagene, which extracts columns of genes from supplementary tables. Genes are given as human symbols even where the study used another organism, and not in the table's order.

Genes (16): VCAM1 NGFR CD34 NT5E PTPRC THY1 NCAM1 ICAM1 CD274 ANPEP PECAM1 FUT4 ALCAM MCAM CD44 ITGB1
Column: SCI2021-6864988.nxml--Antigen
Caption: CD34, and CD45 were expressed less than 10% in median on the stem cells (**Table 2**)  Expression of specific surface proteins. Positive expression with a median higher than 90% was observed for the surface proteins CD13, CD29, CD44, CD73, CD90, CD105, and CD166 in all groups. The surface proteins CD11b, CD15, CD31, CD34, and CD45 were expressed less than 10% in median on stem cellsMedianCD13CD29CD44CD73CD90CD105CD166CD11bCD15CD31CD34CD45

Genes (10): FUT4 ITGB1 PECAM1 CD44 CD34 THY1 NT5E ANPEP PTPRC ALCAM
Column: SCI2021-6864988.nxml--Surface_protein

Paper: PMC8548134
